Paper: PMC8518180 (part 2 of 4)
Gene lists read by software from the paper's tables and supplementary files (Rummagene). Names were converted to human gene symbols, whatever the organism studied; row order is not kept.

Column: 13059_2021_2508_MOESM6_ESM.xlsx-co-activated_DEGs-Unnamed_0
Caption: M1 THP-1 cells (Fig. 4a, Additional file 1: Figure S4a). We identified 2944 (QKI5-activated), 29**6**  Additional file 6: Table S5 DEGs results and GO term of PMA, QKI5, QKI5 M1 RNA-seq
Genes (1133): METTL9, STK10, STARD10, LACTB, CACNA1A, SAMD4B, ADAM28, S1PR2, ADAMTS14, ADGRE5, CREB3, PTPN6, NR1H3, PIP4K2A, PPARGC1B, OSBPL3, TRPM8, FN1, PVR, TTYH3, MOB3A, ITGAX, TNFRSF9, APOL2, HEATR9, PLD3, AP2A2, MET, PLA2G7, FCER2, BMF, NFE2L2, SLC26A11, CD53, CKB, IL16, SLX9, POU6F1, FEZ1, FFAR3, ORM2, TLR7, ZC3H12C, OSBPL11, STAT6, SLC31A1, IFI6, SAMD4A, FAAP100, IFI35, CMPK2, PLEKHA4, IQGAP2, HBEGF, ATP8B2, XAF1, TTC7B, AFDN, KLHL5, NRROS, SIL1, AMPD2, NCF1, ENDOD1, ZNF366, KLF4, SSH1, MED25, RAP1A, ZCCHC2, CDH23, FSCN1, SIGLEC9, S100A10, DPYD, SERPINI1, POLRMT, KPNA1, TDO2, STK17A, IL1B, TMEM229B, VOPP1, KIF1C, OSCAR, TPRG1, MROH1, SAMD9, STAB1, TBL2, AP3B2, CXCL16, NIBAN1, OGDH, TRIM22, IL17RA, PIK3R5, LRRC25, PARP12, PLEKHM1, HSPA6, ILRUN, ACVR1B, TMEM158, ADORA2B, GTPBP1, APOBEC3G, HS3ST3A1, KIAA0513, CMKLR1, FGR, NACC1, MAML2, GPR132, TP53I3, TPM4, WDR1, CLIP2, GEM, HELZ2, HPS1, HAX1, RUNX3, FERMT3, SDC4, ENG, MAPKBP1, MXD1, EFHD2, MBP, SNX8, SLC38A7, IFIT3, SLAMF7, CPEB4, BCL6, SAMD9L, ADAP2, FGFR1, CXCL2, IL27RA, PTPRJ, RPS6KA1, RGS1, TBXAS1, ADAM9, F2RL3, SLC4A2, HIVEP1, IFI16, LRP1, ZBTB7B, SPTBN5, TSPAN14, SULF2, AMN1, TP53I11, GFPT2, GLMP, GUCY1A2, TBC1D17, USP3, SLCO2B1, HK2, PHLDA2, PTX3, IL4I1, NKAIN1, TICAM1, HOMER1, LFNG, TRAF1, RHOBTB3, RAB8B, CHST7, AHR, UBE2Z, CPNE7, ALDOA, MSC, RNF135, ABI3, IFITM1, IFIT5, CDYL2, BATF2, IFNAR1, UBE2L6, B2M, PLD2, CCND1, LMNA, P2RY11, AKAP13, CCR7, CIMAP1B, MVP, EMP1, CSNK1A1, DSE, CCL4, SLC37A2, NFKBIA, C3, EPSTI1, PTPRE, GPR35, MTHFD2, NFKBIE, FCRL6, DMPK, N4BP1, NDST1, RBM47, VIM, SIRPA, TACC1, ACSL1, CRACD, CDKN1A, GTF2F1, AP1S2, NFE2L1, GPR3, STX11, SLC9A9, BRI3, SCN1B, CAPZB, SERPINA1, INA, AIM2, PHLPP2, ZBTB21, F3, GPR68, CD86, GSR, MERTK, USP18, RHBDF2, GDF15, RAB31, TLNRD1, IFIH1, SDE2, MGAT3, SLC11A2, DMWD, CD36, SOWAHC, DTX3L, AMPD3, ARHGAP22, RASGRP1, ARRB2, ETV3, TMEM106A, TRAF3IP2, MAP3K8, MAN1C1, VEGFA, ANKDD1A, TRIM38, PLIN2, HEXB, TRIP10, PDLIM7, NRP2, NCF2, GALE, MSN, ATP6V0D1, ISG15, RELT, PPP1R15A, IFNGR1, NLRC5, STAT3, CHMP5, FTL, SH2B3, BIN2, SQOR, TMTC2, ADAR, BMP2, ST3GAL2, IGF2R, PDGFRL, ANXA2, SLC43A3, APOL3, MBOAT7, RFTN1, IKBKE, SRC, TNFAIP3, CAMTA2, SPOCK1, RAPGEF2, EBI3, FBXL18, CCL4L2, SLC3A2, NFKBIB, LRRC8A, SRD5A1, VAC14, MAFB, RIN2, TMT1B, NFKB2, DOT1L, SLC12A4, RAB43, SLC68A1, GNA12, P2RX4, MARCKSL1, PANX1, CYFIP1, PHLDA1, ENOX1, KCNK13, ASAP2, UGCG, MANEAL, FBRS, MMP19, EEPD1, TFPI2, MTMR11, OPTN, TRIM5, CLIP1, IFI44, SLC2A6, GALNT18, PARP14, ALOX5AP, CRTC2, AMZ1, GALM, FMNL3, C1orf122, BCAR1, FUCA1, ERMN, THEMIS2, EMP3, LILRB3, RNF213, SGPL1, GPR183, CARD19, HEG1, IFITM10, MMP9, SLC44A2, MGAT1, EGR2, CCL3L3, SBNO2, CD9, NRG1, FKBP15, BIN1, FMNL2, PPP4C, CALN1, RFXANK, ADAMDEC1, MALT1, ABCC3, MAF, ME1, ARHGEF2, SAT1, PKM, SYN1, GBP4, CCDC22, ZC3H12D, CXorf38, INF2, IFITM3, ZFYVE26, HLA-E, TFAP2A, CDC42EP2, LIMK1, CCL8, AXL, CXCL1, SLC7A8, PLEC, HK1, FCMR, SPRED1, DDIT4L, HNRNPLL, CPXM1, SLC39A13, SMTNL1, ROR2, LGALS3, IRF9, IL7R, IGFBP3, SH3PXD2B, ITGB8, IRF2BPL, TNFSF15, RORB, ZFHX2, PRMT2IP, IL10RA, NAPA, BMERB1, AMDHD2, TMEM87B, ANTXR2, APBB1, NCLN, CXCL3, GNA15, IER5L, TBC1D9, PIM3, IFI27, SLC4A8, MYH9, SLC41A2, LCP1, TMTC3, C5AR1, CYB561A3, PNPO, FMNL1, CMTM3, CSF2RB, TRAF3, PDLIM4, MTF1, DDX60, MYDGF, RIT1, ARMC9, NHSL1, CLEC5A, FAM222A, GAS7, ASS1, CD82, MMP14, OAS2, SMIM3, UST, ADGRE2, PCGF2, CYB5R2, NINJ1, PLPPR2, SMAD7, ADARB1, ETV7, SH3BGRL3, GPR137, FJX1, SPG21, AGAP3, HDAC7, LGALS3BP, UPP1, ITPRIP, AKNA, SPRYD3, RASSF3, PML, DHDDS, ST3GAL5, EIF3C, THBD, LYSMD2, SHFL, RRBP1, PDXK, RUFY3, NFIL3, MAP1LC3C, TRIB2, ST8SIA5, CCDC88C, PER2, PCSK6, CXXC5, P4HA2, CSTB, CD180, MAP1LC3A, HTR7, RAPH1, AANAT, HS3ST3B1, ZSWIM8, OAS3, PLEKHG6, TAF13, TMPRSS9, PPP1R9B, CEBPB, SLC6A6, RPGR, DHRSX, SBF1, RIGI, HAVCR2, SNX25, SP110, SERPINE2, KIF13A, FZD9, PLEKHO2, PLBD2, DUSP2, ARHGAP31, RUBCN, ATG7, RTL8C, TMSB10, SGTB, RRP12, SETBP1, MRPL52, PLOD1, LYN, CILP2, SPHK1, OSGIN1, APOA2, KDM7A, RAB5A, FGF2, CCDC57, LHFPL2, ANXA5, SLC67A1, PAQR5, HS6ST1, VSIG10L, PLXND1, GRAMD1A, SLC25A25, RAP2A, ATP6V0A1, IL15RA, STON2, ABHD17C, ATP2B1, PITPNC1, ZNFX1, PHACTR2, ALAS1, SLC16A6, CXCL8, TPRA1, CCDC200, CLIP4, FKBP2, CADM1, FAM20C, RSAD2, CYBB, CSF1, ARL6IP5, ISG20, LRP12, TTC39C, MLLT11, OGFR, CXCL11, SLC35F6, SLC16A3, PIM1, PELI1, N4BP3, MX2, ZMIZ2, ACAA1, IL1R1, SMOX, CD209, CYP19A1, PRDM1, MYL9, PNPLA6, MAP7D1, CRIM1, PAX5, CLPTM1, MYO1F, RBM19, TUBB2A, NFAM1, MYL5, CHI3L1, TMEM255A, APBA3, S100A1, SLC15A3, SLC39A1, ATP10A, SH3TC1, BST2, ATF5, ABCA1, KIRREL1, SGSH, IL1RN, UNC93B1, CNDP2, TRPA1, GPNMB, PDCD1LG2, MMP2, AMBRA1, SPP1, LACC1, NR4A3, SH3BP2, CHST11, HECA, MFSD12, ARFGEF3, PNPT1, LILRB1, APOL1, FAM76A, FARP1, ZNF703, RCAN1, PPFIA2, LAP3, ARHGDIA, STAT1, IL1R2, CD44, MYD88, CRIP2, G6PD, KREMEN1, TGM3, COL6A1, MAN2B1, PELI3, RIN3, CSF1R, TNFRSF1B, L1CAM, COL6A2, PSTPIP1, TMIGD3, CD163, MAP3K5, ANPEP, PHF11, MYH11, EIF2AK2, TPD52L2, RTN1, C3AR1, SHISA5, NFATC1, ATG4D, MIDEAS, ARHGAP10, PARP9, MATK, SLC4A7, MYO9B, DENND3, ACVR2A, SMPDL3A, ARHGEF10L, DCUN1D3, PSMB9, FGFRL1, NABP1, MATR3, EPB41L3, FNIP2, CRISPLD2, GBP5, TET3, PRR16, CDHR5, MAFF, LAMB3, ZNF697, CCL5, VPS18, PLXNA1, HMX3, GLIS3, IL4R, ST3GAL1, AIFM2, SLC7A11, DNAJB11, BCAT1, CHST2, DYNLT3, PLEKHG2, HOOK3, OAS1, GIMAP4, GRINA, DTX4, TNFRSF11A, CCDC88A, SLC45A3, LGALS1, KCNN4, MSR1, SLCO4A1, STAT5A, FGD4, BAK1, BTG2, TOM1, PGD, ICAM5, TAPBP, ATP6AP1, ABCC10, STIP1, ETV5, SGTA, ITGB2, ITGA6, TLN1, CORO1C, RND3, JUNB, CD40, SGIP1, TLE3, MAP3K12, ZNF668, CYRIA, ELOVL1, TMEM109, S100A6, ABHD8, FCAR, RASGRF1, ADORA2A, ARHGEF3, MGLL, PRKCH, CYP1B1, SECTM1, IRGQ, ETV3L, ZNF316, DOK2, ACP3, HPCAL1, PDE4A, DAPK2, NFKBID, MUC6, OGFRL1, CMTR1, TCF7L2, MELTF, PPIF, HIPK2, FCSK, METRNL, PIP5K1C, GRPEL1, NPIPB5, IRF7, ZNF267, MCOLN1, MYEOV, SLFN5, FABP4, STK32C, MAP3K3, TNFRSF10B, STAT2, CD276, PILRA, SIGLEC11, RCN1, KCP, RAB7B, HMOX1, SERTAD1, ZNF532, SIGLEC1, RMDN3, G0S2, TYROBP, TRIM69, MFSD2A, PPP1R18, CYTH1, GPAT3, HIVEP3, TNK2, SYT3, NFAT5, RPS6KA2, BCL2A1, EHD4, SYTL3, RAB5C, KBTBD8, BEND3, TAP1, DPYSL2, SERPING1, FLT1, SHKBP1, CYTIP, ARRB1, GBP1, RAB13, PARP10, YRDC, PTGS2, FAT2, GPR137B, PFKFB3, GLIPR2, CAPN2, CBLN3, SLC9A1, MAP3K11, HTRA3, GSTO1, DNAJA4, VAT1, IRF2, RIPOR1, PLAUR, SDCBP, STX12, PID1, TGFBI, DTX2, ADM, CPPED1, KMO, NOSIP, ITGB7, RAP2B, ADORA3, FLOT1, VSNL1, EPHB2, CHPF2, C2, MAP2K2, IPO13, CA5B, NIBAN2, CHPF, CLEC7A, APOE, PLEK, GGA1, TFE3, SLC11A1, CTSL, LHB, CTSH, MMP17, HTT, LIMS1, NEU1, PRICKLE3, PLSCR1, MTSS1, ARFGAP1, MTUS1, MAP1B, DNHD1, RENBP, NRP1, SLC1A3, PLEKHB2, GBP2, MAP2K3, PFKP, TNFSF13B, DUSP8, POU2F2, LY6E, TIPE3, RNF19B, GLIPR1, YKT6, ACSL4, PSMC4, MED15, VASP, PANX2, THBS1, RGL1, MYO1E, IFI44L, FAM234B, TFPT, ELL, JUP, RESF1, DIRAS1, TSPAN4, CTU2, FCER1G, SH3BP5, HYOU1, SLC8A1, FTH1, ATG101, PLA2G4C, TUBGCP2, CCND3, ITGA1, FBXO6, GOLGA4, BAALC, DPP9, TFEB, ELOA, MAP1S, LPAR6, RRAS, FRMD4A, ICAM1, SLC2A3, LAPTM4A, FHL2, TRIM46, GCNT1, FNDC3B, IGSF6, KRT7, ZCCHC24, LPXN, LPL, DHX58, CSRNP1, DOCK4, HLA-A, AHNAK, ARID5B, GNA11, SASH1, EXT1, CXCL10, RELB, KLHL18, SLAMF8, ARHGAP18, SGK1, OASL, VASH1, CORO1A, OTOF, ARHGAP26, KDM6B, PTGIR, SPOCD1, ALDH1A2, ARHGAP30, CCRL2, CCL2, ATF3, CPAMD8, ELOVL7, PLXNB3, OLFML2B, REC8, WWC2, LIMD2, FAM50A, CCDC194, EGFR, MX1, NPRL3, CD101, AGRN, IFNGR2, CD83, MPIG6B, TBC1D2, ACP2, NISCH, ZC3H12A, ANGPTL6, TIPARP, BHLHE41, PSAP, GMPR, RPS6KB2, GHRL, TMEM132A, HPSE, PLEKHO1, HM13, TLR1, CTSB, RAPGEF1, ABHD12, SNTB2, GPR84, AHRR, TRIM26, BICD1, RRAGD, ITGAM, FICD, CHST15, CNP, LASP1, GALNT6, ENAH, GYPC, PTPA, KCNJ2, EIF3G, SYT11, CD14, AKT1S1, CTSD, RPTOR, APOL6, CA12, HRAS, CCL20, IRS1, MYBPC3, TNFRSF10A, LY96, LRRC4, SCARB2, NFKBIZ, MRAS, CD5, FFAR2, SQSTM1, SPATS2L, LGALS9, CHD7, WWC3, MIDN, ADAM17, SIPA1L1, KDM2A, GPKOW, EHD1, IER3, SLITRK4, FGL2, MAP3K10, PPARG, SLC7A7, PNKD, TMC6, ZSWIM4, STAP1, RASGEF1B, WARS1, CTSZ, TLE5, NCOA7, AP3D1, FCRLA, FOSL1, WSB2, ATG9A, ZFP36L1, DRAP1, LPP, MITF, TMEM115, TGFB1, NR2F2, IRAK2, AP5B1, CCR1, IFIT2, TFAP2C, NQO1, ADRM1, ZMIZ1, BCL3, SZT2, IFIT1, PAPSS1, MYO1B, PTK2, CCDC86, MYOF, NAGK, FYN, MCUB, GBP3, HERC5, CYP27A1, CTSW, PTPRG, SLC27A4, OMG, RNF126, NAMPT, PDGFA, UBE2D1, ZNF462, HERC6, SPHK2, CAVIN3, TYMP, PCNX1, HRH1, ARAP1, TEAD1

Column: 13059_2021_2508_MOESM6_ESM.xlsx-co-activated_DEGs-Unnamed_1
Caption: M1 THP-1 cells (Fig. 4a, Additional file 1: Figure S4a). We identified 2944 (QKI5-activated), 29**6**  Additional file 6: Table S5 DEGs results and GO term of PMA, QKI5, QKI5 M1 RNA-seq
Genes (1134): NFKB2, DHRSX, TLR7, GNA12, TMEM158, MAP7D1, TRPA1, LRRC25, DNAJA4, ST3GAL1, TIPE3, ME1, IRS1, ZSWIM8, RBM19, ST3GAL5, TMSB10, AGRN, PTPRE, MYEOV, HK1, ST3GAL2, KCP, IL17RA, C3AR1, OGFR, F2RL3, PLA2G4C, TRAF3, WWC3, MED15, ZC3H12A, OASL, PDE4A, HAVCR2, NFKBID, SIGLEC1, POLRMT, PILRA, PHACTR2, CDC42EP2, RELT, ATG9A, POU2F2, MMP14, TFAP2A, HTT, NPRL3, GPAT3, MATR3, SLC2A6, HLA-A, RUNX3, CKB, EIF3C, KIF1C, BST2, GPNMB, EFHD2, DCUN1D3, CIMAP1B, LHFPL2, MAP1LC3C, CLIP1, MAFF, NIBAN1, FUCA1, GBP2, ITPRIP, ASS1, PCNX1, SH3BP5, ADORA2B, CARD19, PPIF, VIM, NFKBIE, APBB1, SLC4A8, CD101, AMBRA1, FCRLA, RRBP1, OAS2, BHLHE41, IL4I1, STK10, RASSF3, ICAM5, CTSH, PELI3, PSTPIP1, NFATC1, ANXA2, NAPA, STON2, GOLGA4, ASAP2, APOE, PLD3, CHMP5, SYN1, CTSD, TACC1, RAB8B, ORM2, SHISA5, LGALS3BP, RORB, BIN1, TMTC2, PAX5, DPYD, IFIT1, DNHD1, TMTC3, CPXM1, BCL3, NLRC5, ATP6V0D1, FMNL1, RHOBTB3, AGAP3, CNDP2, CMPK2, PPFIA2, FLOT1, MGAT3, CPPED1, FBXO6, SLAMF8, TBC1D9, USP3, SNX8, GALNT18, VASP, OSBPL11, MAP1S, MAPKBP1, SLC3A2, DTX3L, TRIM5, ENDOD1, NRP1, TTC7B, IFI44, NINJ1, S100A6, TP53I3, ZBTB7B, SHKBP1, CCDC22, KREMEN1, VSIG10L, TFPT, NFE2L1, HOOK3, TMT1B, OGFRL1, CLEC7A, INA, NRROS, PFKP, ADAMTS14, SHFL, CXCL2, MAP3K5, METRNL, TLE5, RNF135, GFPT2, RASGRF1, MYO9B, CLPTM1, EPSTI1, PTPRJ, PGD, MYL5, PTGIR, CD83, YRDC, SAMD4B, THEMIS2, SERTAD1, SDE2, LIMD2, TFAP2C, IFIT3, SH2B3, XAF1, SH3BGRL3, UBE2D1, SCN1B, HTR7, PTPN6, RNF19B, RFXANK, ADAM17, EPHB2, RHBDF2, ANXA5, ISG15, STAT6, CPNE7, RAB31, TP53I11, SGSH, DOT1L, SLCO4A1, MRPL52, SGTA, TLNRD1, MARCKSL1, GPR35, PARP12, TMPRSS9, SLC45A3, GRPEL1, FGFRL1, ANGPTL6, NQO1, SDCBP, CD36, CAPN2, TRIM26, TMEM115, WWC2, MXD1, ARHGAP31, MYO1E, MTHFD2, SECTM1, MAP3K8, BMF, ATF5, FFAR2, C5AR1, SLFN5, TTC39C, SYT3, PSAP, CTSB, LPP, PLXNA1, MMP17, TOM1, PSMB9, F3, TRIP10, LPAR6, CLIP4, GBP3, CCL2, MYH11, CHPF, AMPD3, GEM, MYDGF, MSR1, CXorf38, CACNA1A, CMKLR1, SLC35F6, GCNT1, SAT1, CCL4, RASGEF1B, GPR183, ENOX1, CYTIP, KDM7A, FAAP100, LACC1, PLA2G7, HERC6, ETV7, KCNK13, GPR137, FTL, TBC1D17, CAMTA2, CXCL11, AHRR, MAP1B, BCL6, SLC16A3, PDGFRL, APOA2, ADAP2, NFAT5, ARID5B, IL10RA, AMDHD2, HAX1, FJX1, TAPBP, RAPGEF1, PLAUR, SP110, MAP3K12, SLC11A2, P2RY11, IQGAP2, YKT6, GTF2F1, ABHD17C, ACP2, MX1, ITGB7, RRP12, HRH1, MIDEAS, JUNB, PFKFB3, FSCN1, OAS1, PARP10, S1PR2, NEU1, SLC43A3, TMEM229B, CMTR1, CHST15, FMNL3, GLIPR2, ATP6V0A1, NCF1, IFI35, KIRREL1, ZNF668, CYFIP1, CXCL16, GPR132, GHRL, COL6A1, BCAT1, CCL3L3, MTSS1, RUFY3, CORO1C, BIN2, NR4A3, TET3, APOL6, ELOVL7, STAT5A, CTSW, STIP1, NISCH, ITGB8, CHST2, CTU2, IFI44L, CRIP2, GRAMD1A, ZNF532, EGR2, FRMD4A, FCRL6, CYB5R2, MBP, TFEB, CCDC88C, SERPINA1, MYD88, ATG4D, TMEM87B, TPRG1, TBC1D2, PIP5K1C, MAP2K2, HMX3, MYO1F, IFITM3, SIPA1L1, SLC27A4, SYT11, TMIGD3, ABHD12, ILRUN, PLEC, FNIP2, TRAF1, PPP1R18, GDF15, HM13, SPHK1, G6PD, CDYL2, GBP5, WDR1, LASP1, IL1RN, PRICKLE3, OSBPL3, KDM6B, TYMP, MPIG6B, HELZ2, METTL9, VAC14, FCSK, LCP1, OMG, LFNG, AP3D1, DMWD, HIVEP3, FCMR, MAML2, ZNF462, CNP, PRKCH, CHST7, AFDN, SLC2A3, IFIT2, GSTO1, SNX25, FGD4, HLA-E, SDC4, LRRC8A, LHB, SLC4A2, AP1S2, PPARGC1B, IER5L, ADRM1, ALAS1, CRACD, SMIM3, SIL1, HOMER1, TMEM132A, MET, TPM4, SCNM1, HEXB, CCND3, NFKBIB, RNF213, CD180, ZBTB21, AKNA, IGSF6, NR2F2, PML, RPS6KA2, CHI3L1, PLBD2, ACVR2A, FAT2, GPR68, HEG1, WARS1, SLC6A6, PPP4C, TLE3, VPS18, CBLN3, GPR3, GALE, MAF, GBP4, RAB43, ELOVL1, CXCL1, CYRIA, MMP9, ARFGAP1, ALDH1A2, GNA15, PDLIM4, FCER2, AXL, CD86, PCSK6, ITGA6, CDHR5, STAT2, SBF1, ZFYVE26, RCN1, COL6A2, N4BP3, PKM, SBNO2, ADAM9, PDCD1LG2, ANPEP, BMERB1, PLEK, IRF2, IL7R, IL15RA, DUSP2, HS3ST3A1, REC8, CD9, GGA1, TICAM1, EEPD1, OSCAR, B2M, TIPARP, TFE3, EIF3G, PAPSS1, APOBEC3G, SQOR, PLXND1, CEBPB, DAPK2, ADORA3, PLEKHO1, LGALS1, UBE2Z, CYP27A1, PTPA, OTOF, MRAS, PANX1, GLIPR1, ZNF316, CMTM3, ST8SIA5, MAP1LC3A, RIN2, DDX60, MBOAT7, CSF2RB, FAM76A, CLEC5A, ACAA1, CDKN1A, BMP2, KIF13A, IGF2R, HPCAL1, HIPK2, TMEM109, ENAH, HSPA6, RGL1, KCNJ2, SLC1A3, RAB5C, SPRYD3, CCND1, RENBP, MAP3K10, SLC11A1, STAT3, PHLDA1, THBD, CA5B, DMPK, CHD7, LY6E, LMNA, IL4R, PLEKHO2, MANEAL, TRAF3IP2, LIMK1, PHF11, USP18, RFTN1, KBTBD8, SLC16A6, NFE2L2, C1orf122, FNDC3B, RPS6KA1, TGM3, GMPR, IL16, AP3B2, APOL1, SLAMF7, ZC3H12C, FHL2, PLEKHM1, VSNL1, SCARB2, CRISPLD2, DOK2, MYH9, PLXNB3, CCDC86, RNF126, CSNK1A1, MTF1, IFNAR1, NAGK, CADM1, PARP9, FAM50A, ZNF366, SZT2, RASGRP1, FCAR, GUCY1A2, FTH1, LPXN, KCNN4, ZNF267, PID1, HBEGF, OLFML2B, TSPAN4, ABCA1, HERC5, TMC6, CALN1, SULF2, WSB2, PRDM1, SPG21, AANAT, MAN1C1, KLHL5, ZSWIM4, MFSD2A, RRAS, ROR2, GYPC, KLHL18, ITGAM, SH3BP2, SLC9A1, MAP3K11, TUBGCP2, CCR1, FGF2, GPR137B, MCOLN1, SLC7A11, PTK2, ADARB1, NAMPT, FERMT3, SLC67A1, ABHD8, GTPBP1, RAP2A, SLC39A1, ATG7, STAP1, MAN2B1, TDO2, RAP1A, PDLIM7, FBXL18, CYP1B1, AP5B1, ADGRE2, PPP1R15A, POU6F1, RIN3, EHD4, MSC, ARFGEF3, TFPI2, MAFB, CHST11, STX12, ISG20, HEATR9, IPO13, SOWAHC, ITGA1, ZNF697, UPP1, AMPD2, JUP, CXCL10, ENG, ARHGDIA, S100A10, PANX2, ADAM28, HRAS, ARAP1, CRTC2, SYTL3, TYROBP, LILRB3, CD209, ZNF703, VEGFA, AP2A2, THBS1, ATF3, PHLDA2, PNPLA6, MAP2K3, GALM, MATK, MSN, RCAN1, CCL4L2, PRR16, BAK1, TRIM38, HS6ST1, IFIT5, NCF2, CD276, NHSL1, IL1B, RPGR, FKBP15, ARHGAP18, ADGRE5, SLC12A4, ADAR, IER3, AHNAK, BICD1, EXT1, FZD9, RPTOR, SERPING1, SNTB2, RUBCN, SQSTM1, SPHK2, TNFSF15, SLC7A8, ATP8B2, CD5, RAB13, RAPH1, TLR1, SLC44A2, CD14, CAPZB, HDAC7, RIT1, IRF7, MFSD12, ZFHX2, PIK3R5, ARHGAP26, MYO1B, DENND3, FN1, PNKD, EGFR, LRP12, IL1R2, ARHGEF10L, FMNL2, CSTB, CCL20, PSMC4, SAMD4A, N4BP1, MYOF, ICAM1, HECA, ZMIZ1, RIPOR1, FGR, IKBKE, IFI6, GPKOW, CREB3, SH3TC1, PDXK, CCL8, TTYH3, ACSL4, RELB, TRIM46, PLEKHB2, HNRNPLL, ACP3, FAM222A, LILRB1, FKBP2, ALOX5AP, IRAK2, SPOCK1, OGDH, TPD52L2, STK32C, CCR7, ETV3L, MTMR11, TNFSF13B, IL27RA, NRP2, LYN, PHLPP2, RBM47, PPARG, KPNA1, LACTB, FGFR1, CD40, CTSZ, PRMT2IP, CILP2, RAP2B, AMZ1, SLC7A7, FCER1G, NDST1, VASH1, ANTXR2, VAT1, SLC26A11, DUSP8, ZC3H12D, ZFP36L1, STAT1, TBXAS1, PLPPR2, G0S2, ARHGEF2, CYTH1, CD53, PPP1R9B, CA12, BATF2, SLC68A1, SERPINI1, CSF1R, ABCC3, SGIP1, SGTB, MMP2, VOPP1, SAMD9, LRP1, ARHGAP10, PTPRG, TRIB2, RTL8C, SAMD9L, ACVR1B, PLEKHG2, ITGB2, GALNT6, SIGLEC11, C3, ZMIZ2, ETV3, UBE2L6, BAALC, SGPL1, RPS6KB2, DTX4, NRG1, TPRA1, MYL9, PTX3, TGFBI, ELOA, SPP1, BCL2A1, ARHGEF3, IRGQ, CORO1A, MALT1, CYB561A3, SIGLEC9, ARMC9, STARD10, MROH1, ADM, DOCK4, FICD, HK2, PITPNC1, P2RX4, SLC41A2, CSF1, RAB7B, TUBB2A, IRF9, LAMB3, CHPF2, SLC25A25, PCGF2, NPIPB5, TEAD1, PDGFA, SMTNL1, BCAR1, FLT1, HYOU1, NABP1, FBRS, LAP3, FEZ1, ABCC10, MYBPC3, SLC38A7, AMN1, IFNGR2, CD82, MX2, RESF1, DNAJB11, IRF2BPL, DIRAS1, STK17A, MERTK, BRI3, SPTBN5, ELL, CXCL8, SLC37A2, AKT1S1, GSR, SLC39A13, NOSIP, SPRED1, ALDOA, FAM20C, AIM2, SLCO2B1, KIAA0513, RND3, HIVEP1, IFI27, CD44, TSPAN14, SH3PXD2B, EPB41L3, HTRA3, ADAMDEC1, NFKBIZ, LGALS3, SGK1, ZCCHC24, FAM234B, TMEM106A, FFAR3, IFITM1, ATP2B1, PLIN2, SLC31A1, DRAP1, FOSL1, SIRPA, PNPT1, HS3ST3B1, MUC6, CCRL2, MIDN, C2, SRC, ACSL1, SASH1, ABI3, SMAD7, SETBP1, ZCCHC2, TBL2, PNPO, APOL2, CXXC5, NR1H3, RGS1, MED25, BEND3, TRIM69, KMO, AIFM2, PTGS2, RSAD2, BTG2, APOL3, INF2, MOB3A, PAQR5, RAB5A, EIF2AK2, CD163, TCF7L2, DTX2, FYN, LRRC4, SLC15A3, RMDN3, PLD2, SMPDL3A, P4HA2, ANKDD1A, OSGIN1, KDM2A, TAF13, DSE, SLITRK4, NCOA7, PLSCR1, GPR84, IFITM10, FABP4, APBA3, MGAT1, CXCL3, SMOX, TMEM255A, GNA11, MVP, NIBAN2, S100A1, MGLL, ARL6IP5, UGCG, DHDDS, TNFRSF10A, GLIS3, PLEKHG6, AHR, DYNLT3, CCDC200, PLOD1, GIMAP4, OAS3, ZNFX1, GBP1, KRT7, LYSMD2, IGFBP3, OPTN, SPOCD1, PIM1, ATG101, CCDC57, ARHGAP30, CCDC88A, IFNGR1, SLX9, RAPGEF2, IL1R1, PELI1, RTN1, UST, SERPINE2, PVR, ARRB1, NACC1, MMP19, ADORA2A, GAS7, DDIT4L, IFI16, IFIH1, LIMS1, MLLT11, MAP3K3, ARHGAP22, FARP1, NFIL3, CTSL, ERMN, RRAGD, DPP9, SLC8A1, RIGI, CRIM1, TRPM8, LAPTM4A, MITF, L1CAM, NFAM1, CPEB4, TRIM22, EMP1, ARRB2, DPYSL2, LPL, CPAMD8, LGALS9, GRINA, STAB1, ITGAX, EHD1, HMOX1, SPATS2L, MTUS1, MCUB, CDH23, AKAP13, LY96, EMP3, TNFRSF1B, CLIP2, PIM3, TGFB1, TAP1, FGL2, SLC9A9, NCLN, TNFRSF10B, MELTF, NFKBIA, STX11, ATP10A, TNK2, ATP6AP1, SRD5A1, DHX58, TNFRSF11A, CYP19A1, HPSE, UNC93B1, SSH1, PARP14, TLN1, SLC4A7, ETV5, HPS1, KLF4, NKAIN1, PLEKHA4, EBI3, TNFAIP3, TNFRSF9, GLMP, PIP4K2A, CAVIN3, CSRNP1, CYBB, SLC30A4-AS1, PER2, CCL5

Column: 13059_2021_2508_MOESM6_ESM.xlsx-co-repressed_DEGs-Unnamed_0
Caption: M1 THP-1 cells (Fig. 4a, Additional file 1: Figure S4a). We identified 2944 (QKI5-activated), 29**6**  Additional file 6: Table S5 DEGs results and GO term of PMA, QKI5, QKI5 M1 RNA-seq
Genes (872): EEIG2, ARMCX4, CNTN1, BIK, PRSS12, BNIP2, SLPI, RPS21, SLC25A1, EGLN1, ZNF678, MRPL16, SDHAF4, TOP2B, ICA1, ZNF433, CCDC121, THSD7A, ZNF521, SAXO6, PHKA1, KIT, GOLGA8N, PEX7, SIRPB1, UNC5C, MAP10, CLDN18, BANK1, MAP3K21, ANKRD18A, HES6, LSS, ATP5PF, CCN1, MRFAP1L2, CDC7, BSPRY, LY75, ZNF302, HIBADH, ZNF114, LRRCC1, EMB, BCAP29, DHTKD1, EPOR, CNFN, RASGRP2, ARMCX5, CXCR2, C20orf96, COL4A5, NANOS1, RCCD1, ASIC1, STYXL2, MTM1, GRIA3, MGST3, TTLL1, MSRB3, C5, FILIP1L, RNF175, TMEM50B, CKAP2, IDH1, CD302, CLYBL, SPNS3, CCDC15, MRE11, IRX5, LYST, TYMS, SERPINB10, CCR2, GLO1, MTERF1, SPN, SPDL1, CEP43, C4orf36, BAIAP2L1, ZKSCAN3, ZNF518A, STXBP5L, RPS27, TOP2A, AFF1, ZNF799, FZD2, PIGBOS1, ADGRG5, UNC80, ERH, TBX18, PGBD2, COL15A1, FANCF, MPP2, PLSCR4, RAD17, GOLGA8M, CTNNAL1, FBXO16, THEM6, DNAJC22, TRIM68, SPMIP4, TSC22D3, TIFA, AFF3, ESRP1, GOLM2, CHD1L, CSGALNACT1, PCDHB6, KIF17, C1orf174, PCID2, TMSB15C, KCNK10, ZNF322, SATB1, RBM4B, TMEM168, DEPDC1B, FMO5, COQ10A, NCAPD2, NKTR, RPL36AL, TEX15, PROS1, CDADC1, GAS6, MYO18A, NAA80, NEIL3, ZBED8, VLDLR, DRC8, UBE2E3, MPPE1, SYNPO2, ECT2, ZNF514, ECH1, KLF12, CTSG, HYI, PIGB, KIF18A, PHGDH, CEP57L1, POLG2, RCHY1, ESYT3, ZMAT1, RGS18, DRC10, ERMAP, ZNF33B, OCRL, TARBP1, SERPINF1, LRIG1, TM7SF2, DUT, SLC26A2, PANK1, TDRD7, CAV1, RHEX, ZNF84, MYEF2, AKR7A2, TRPC5OS, DEPDC7, KATNBL1, ZBTB33, MSL1, CCDC66, KCND2, PCYOX1, HMGN2, NXT2, GLRB, NINL, B3GNT2, CYB5R5, PPA2, ZNF772, ZNF419, SERINC2, ACACB, RHOBTB1, UBE2Q2, CDC14A, DYNC2H1, TTK, FBXO43, LGALS12, WDFY2, KIZ, NIPSNAP3B, ZNF627, DNAJC5B, NECAB1, B3GNT7, SLC25A42, NRG4, CERK, PROCA1, MIF4GD, GOLPH3L, H3-3A, AIG1, IFTAP, HMGN1, PM20D2, NEUROG3, SENP7, FADS2, MIS18BP1, TMEM144, ERLIN1, MT1G, ZNF559, SLAIN1, COIL, SAMD13, AFF2, LCLAT1, SOWAHD, SLC22A15, MXD3, S1PR5, SLC25A35, ABHD15, ZNF439, TADA1, CCDC169, ACAT1, FAM107B, RAB37, CACNB1, ZNF606, INTU, CARHSP1, PELI2, PPP1R3G, SUPT20H, CSF3R, HGF, MARCHF3, PARP8, IRF8, ERI2, PGM1, ZFP62, RBL2, RNASEH2B, QNG1, DEPTOR, CHST14, KIF20A, F13A1, MOCOS, FBXO34, ACKR2, USP6, CENPE, NEXMIF, IL1RAP, PLD4, ZBTB44, CCL28, ZNF273, TMEM258, CENPV, DEPDC1, PLEKHJ1, VAMP8, SLC25A36, CBX8, DEFB1, NUSAP1, OSGEPL1, SLC1A1, DPY19L2, TMOD1, EEF1AKMT1, MPO, C21orf58, NFYB, DACH1, PDE3B, PLAC8, MTERF2, PREB, MBLAC2, FOXD4, PHF10, PXMP4, PHIP, METTL3, BAZ2B, ZNF738, TGM5, NEU3, ABLIM2, TCFL5, MUC19, TET1, NAA40, SLC2A14, MOXD1, CENPF, SYCP2L, NCAM2, RAB4A, ACADM, OSR2, KCNK5, BORA, BCKDHB, KIF20B, PEX2, ACCS, SEMA4D, NHSL2, EBF3, RUMY4, FSTL1, CRABP1, IFT80, NINJ2, WDR91, SVBP, SLC2A9, CREB3L4, AZU1, GMCL1, PTPRN2, MPC2, CAMKV, NCALD, ATP8B3, CNTRL, SGO2, CSPP1, CEP350, TESMIN, CDC25C, SREK1IP1, HOXA11, SAP30L, HNF4G, WDFY1, BRI3BP, ST3GAL4, HPS4, ZFR, COPG2, RUMY3, ARHGAP33, LNX2, LSM7, CENPC, SLC25A10, NEK2, TBC1D5, ZDHHC23, LAMP5, DMRT1, FZD3, PRLR, SCCPDH, ZC4H2, NUDT16L1, PRKCQ, RPS17, BMP8B, GTSF1, SEPTIN6, NSMCE4A, NKD2, TUT4, GLDC, RAB44, COX6C, ZNF658, PABPN1, ZNF331, SPEF2, RAB27A, ELMOD2, OCLN, STMN1, TRIM45, ZMYM1, STAU2, MYCBPAP, RFXAP, RTKN2, SRGAP3, HMGN3, DHRS9, MND1, CCDC14, ZNF443, PTGR3, A4GALT, NADK2, TTBK2, CEP152, DSG2, MRPL12, CEP44, CCNB2, CAT, ST3GAL3, SULT2B1, FAM43A, GPCPD1, TPD52, METTL18, PRDM6, ZNF493, AKR1B1, PTPN22, STING1, MYCBP, AASS, ARHGAP19, CETN3, KBTBD11, PRDM5, PRR13, TTC7A, KNL1, HACD1, PNPLA3, ANXA2R, TCHH, PLK4, SLC6A11, ABCA7, METTL14, ZNF852, HSPBAP1, IGFBP7, UPK3A, HOXA13, PENK, EDEM1, PIWIL4, BAG2, SKP2, PON2, FLRT1, CNOT8, SLC35A1, GABPA, FASTKD1, MS4A4A, GOLGA8K, ZNF550, ALX1, CENPH, ZNF429, RNASE2, BUB1B, ZNF77, MXI1, RPLP2, TMEM60, CLSTN2, MS4A4E, FAABTP, GOLGA8R, NAALADL2, PLCG2, CLEC12A, CKS1B, MVB12B, POLI, CDC14B, PTPN3, ABHD18, CFAP20, ZNF670, ZNF124, ALDH1L2, PPIC, BBS2, ZBTB12, SLC49A4, FAM117B, NUDT7, TRAPPC6A, MLC1, ARGLU1, ANKRD55, DEF6, HMMR, CCDC184, GSE1, MEST, WNT3, ZNF823, TC2N, DNAI3, DZIP1L, NMNAT3, PRTN3, SENP6, PAN2, FAM216A, ITPKA, SERPINB2, CD84, UMAD1, ASPM, TUBE1, TEC, PIF1, HMGN5, ELANE, ZDHHC11B, RPS27L, PRR11, EPHB1, ABHD14B, LRRC34, SLC25A37, CFAP418, MAP2K6, GABRE, MS4A2, BCL2, PRRG4, UGT3A2, LYPD6, TUBD1, TGM4, PALS2, MS4A6A, HLTF, P3H4, POU4F2, TRIQK, ZDHHC2, KCNN2, NYNRIN, MTMR1, GPA33, ERVMER34-1, HSD17B8, EME1, NXF3, ZNF22, LPCAT1, PNN, ACP6, DAB2IP, NKX2-4, SDK1, TCEAL3, PGR, ATP23, ADGRG6, ERP29, SRSF5, ALDH6A1, SYPL1, HP1BP3, ZNF492, TERT, OTULINL, FAM221A, SKIDA1, WDR49, FOS, SNX10, ITPR1, SLC40A1, SLC27A2, LDHD, STAR, FAM13B, C5orf63, DDAH1, ZFP36L2, TMSB15A, GGA2, TASL, NUDT12, SCAI, MED30, CAMP, DMAC2L, TMEM45A, MMAB, RHBDL1, ADGRA3, MAP3K1, TCF23, DBR1, GRAMD1B, CDA, APOLD1, SMC4, STPG1, RCAN3, ANKMY2, CENPT, ZMYM3, FLT3, NUF2, PADI2, ZFP82, CPVL, TROAP, ZNF675, SESN3, WNT6, SSH3, TMA7, IFT70B, EHHADH, LRIF1, KRT33A, SEL1L3, PHF6, SIGLEC12, PDCD4, TNN, IRF2BP2, GOLGA8O, MRPL44, AGL, VPS13A, FADS1, COA5, ZNF555, SERPINB8, TMEM116, OSBPL5, IRAK1BP1, NNT, ATP2B4, CGREF1, PKP2, B3GNT5, WNT7B, SOCS2, ACYP1, FDXR, DPP4, NKX3-2, GOLGA8Q, UBE2T, UBTD2, DNAAF10, TMEM106C, DPY19L4, METAP1D, SELPLG, EPDR1, ZNF441, KANSL1L, ALDH7A1, ROS1, ALDH5A1, GLCCI1, CTSV, C18orf54, ANKRD50, CTDSPL2, SCML2, ATL3, ARHGEF6, USH1C, CREBZF, BUB1, LANCL1, SNX24, SIMC1, RAB11FIP2, PAFAH1B3, DVL2, KBTBD7, MS4A3, ARL2, SPIN3, IRX3, KATNA1, OFD1, RAC3, NUCB2, PSRC1, UBP1, PLB1, DOC2A, PDE7A, HEYL, USP33, CMBL, LIN9, SMIM8, OSBPL1A, MT3, REXO5, SRSF2, TASP1, FOSB, GBE1, MEIOB, PBX1, COL9A3, CBX3, LTK, BUB3, PDGFD, GOLGA8S, MBTD1, HMGB2, NSMCE3, RNF207, SRGN, GPM6B, BMI1, RPL9, FCHSD2, PMS1, RAD1, TAF9, C5orf34, ATPSCKMT, DSC2, SLC16A14, CSMD3, SACK1D, GPR160, UHRF1, LMO7, KIF14, PPP1R21, NAT1, AGO4, DSC3, PLBD1, LZTFL1, PCDHB5, CCDC125, SLIT1, ORC2, DZANK1, THBS4, CNTNAP3B, LRRC17, NUCKS1, ONECUT2, GPSM2, ZNF248, DMRTA2, PDE7B, PTGES3L, DENND4A, COMMD3, ZMYND11, CEACAM6, PMF1, DGKG, LIN7A, SP9, DNAH8, JCAD, MYB, ZNF528, CENPA, PLA2R1, HYLS1, ZNF420, SERPINI2, ZNF711, P2RY2, WDR70, SLC46A3, PTCD3, DMRT3, CRISPLD1, DET1, PARVG, SIGLEC6, NT5DC3, PHF7, PAWR, CACNA2D3, KCNQ5, NIPSNAP3A, MMACHC, ANK1, GPX7, ARHGEF39, TCEANC2, DLX5, NDC80, TECR, ZNF184, ABHD17B, LAX1, H2AZ2, ZNF589, ZNF701, MLLT10, MEIOC, CMTM4, TRHDE, RBM12B, AK6, GIPR, CDCA3, RET, PECR, ACAT2, CA13, RPL37, BEX1, ZSCAN31, CEP70, ZNF610, CLMB, OGDHL, CEBPZOS, ARID2, HHLA2, NEURL1B, KLHL13, CHEK2, ZNF253, SHH, TRIM32, ARHGAP15, GSTM3, DLX6, NUDT11, CGGBP1, RNF24, ZFAND1, MTARC2, SCAMP5, BRD3, CNTNAP3, AP1S3, UQCRQ, SEMA3G, ADAT2, SPIN4, DLGAP5, GFI1, DNMT3B, CCNB1, PTPRU, RAD21, UPF3B, PIGK, VWDE
